Source: Rummagene, which extracts columns of genes from supplementary tables. Genes are given as human symbols even where the study used another organism, and not in the table's order.

Genes (123): FANCA, COL1A1, SFTPA1, UCP2, DR1, SP1, NAA10, HYOU1, TCF7L2, PLAU, CAV1, H3C3, GABRA3, HIF3A, HK2, TCF3, ACVR1B, TTLL3, IL10, ARID1B, SPTA1, NUDT2, RXRA, RFX3, PKLR, TH, IPCEF1, GAL3ST4, HIF1AN, AGPAT2, RPL28, EPAS1, KIT, PFKM, TTF1, NAMPT, SLC2A4, EGF, ARNT, NOS3, SNCA, CDC42, ABCA3, LRRC3B, ACE, ARNT2, IFI27L1, SORD, MPP1, HBB, GNA11, MBL2, EEF1A1, SPP1, KHSRP, ANP32D, CPS1, PPARA, PACC1, MAN2B1, FGF9, DUOXA1, SUMO2, DRD1, AGTPBP1, SLC2A1, BACH1, GATA4, RARA, PSMB3, VEGFA, H4C2, ATP6V1E2, CD3E, ARID5B, HIF1A, DUOX2, NAGLU, SNRNP70, HMOX1, SPTBN1, PLOD3, SIPA1L2, DUOXA2, ZFPM2, LCT, BNIP3L, AKT1, EP300, MYBL2, ABCA1, IL6, CREBBP, ECE1, NR2F2, BMPR2, GAPDH, IL6ST, SLC25A39, CNNM1, MDH1B, PRKAA1, NPY, PSME2, PEA15, DUOX1, PRPF40A, NDST1, ITGAM, STARD3NL, PPP2CB, DGKK, EDN1, NOTCH1, EGLN1, LEP, HBG1, SENP1, PTX3, LYLDT1, SLC4A1, NOS2, HSPA4
Column: Supplementary_material-Suppl.2-s2.docx-2-Gene_Symbol

Paper: PMC13108943
